Paper: PMC11614549 (part 2 of 2)
Gene lists read by software from the paper's tables and supplementary files (Rummagene). Names were converted to human gene symbols, whatever the organism studied; row order is not kept.

Column: PHY2-12-e70143-s001.xlsx-FFGR_FFGRD_padj-Unnamed_6
Genes (955): CABCOCO1, ADRB3, FAM20A, EZH2, MGP, GLYAT, ANXA7, DAPK2, ADGRL2, LUC7L, OBSL1, RTN4RL1, HS6ST1, BCAR3, OGDH, CCNJL, CENPK, NPAS1, ARMC12, MLXIP, LIPA, TASP1, NCAPD2, ADCY2, ERG, ST6GALNAC6, ADAMTS17, ARSI, NACC1, CAMK2A, SPRYD3, KBTBD7, MYOM1, GALK2, NIBAN3, RAB32, KCNJ5, PODXL2, ADCY7, TGFB1I1, TMEM238, LRRFIP1, ABHD15, TAMALIN, RTP4, SLC16A2, RTN4, C1orf21, GPNMB, PALLD, C1R, SCRN2, CNRIP1, ABCD2, GLUL, HSD3B7, IL16, COLQ, SLC1A7, DENND11, PALD1, CCNF, PBLD, AP1S2, NES, CTXN1, GFRA3, SLC3A1, NXPH3, ASAH1, CAVIN2, IGFALS, EME1, HSF4, IER5, EMC1, PPP2R3A, YPEL4, NR1D1, HCN1, CSDC2, MOB3A, TBCE, EXOSC2, STIL, DEPDC1B, SYT5, TCEA3, MTMR11, ADAMTS10, PTPN13, PSTPIP1, RRAD, DNAH7, SPATA18, FOXO1, PPP1R1B, EBF1, IL27RA, TNFRSF12A, CRLF1, LNX1, GALNT12, COL4A1, CCNE2, STAT5A, YTHDF1, LPIN1, ELOVL6, HMCN1, ALDH1A1, KCTD13, ACVRL1, ABLIM3, FST, TBC1D2, VEGFB, PPARGC1A, MGST1, GPC5, PTPRG, SHCBP1, TMEM51, S100A2, PLPP3, FEN1, NET1, PLTP, RAB6B, SLC26A6, MLLT11, GPAT3, CCNG1, SACK1D, CHST15, TBCCD1, OTULINL, TANGO6, ROBO2, DDIT3, HS3ST2, BEAN1, RAB11FIP3, CRISPLD2, FNDC4, TTPA, ZCCHC10, SERPINI1, RIGI, SFRP1, THBS3, SFRP2, MAPK3, ENPEP, PAK5, GPR83, ACER3, ENG, SLC27A6, NIPAL2, ARL6IP6, FXYD6, FAM78B, ADCY5, CIBAR2, PSME3, RARG, GPC4, DRC10, PAFAH1B3, EPB41L4A, TPST1, CAT, VAX2, FGD6, C22orf23, APCDD1, EHMT2, USP33, PDE7B, BORCS5, ACVR1C, RFLNB, SEMA5A, PDGFA, ZNF541, ADK, AMZ1, COL21A1, CYP39A1, PLGRKT, CEBPA, TMEM158, TMEM41A, SOST, DPYSL3, TSPOAP1, RGS2, ZNF484, PLEKHO1, COPG2, S100A4, MYT1L, UHRF1, SERPINF1, TRPM3, THADA, HSDL1, GPSM3, EPDR1, SLC38A5, ZNF532, PLIN4, GLCE, KNG1, PIGM, CCDC192, JPH2, FGFRL1, CNN1, RCOR2, JAM3, ASPN, CARD10, SNTA1, MLXIPL, RADIL, CTNNAL1, PAMR1, CBLN2, USH1C, PLAU, SERPING1, SMOC1, CLEC11A, ESPL1, EMP3, HEATR5B, TRMT61B, BUB3, VAT1, ADRA2B, FURIN, TSLIG3C, TXLNB, NETO1, EMP1, LMNB2, TLNRD1, CARD11, PYCARD, PPARD, MCAM, ITIH5, PPP1R1A, SNX19, MAPK13, PDE1B, SEC22A, SMAD2, GRIK5, DYRK3, GREM1, SLC22A23, KLB, ZBTB16, FABP3, ATOSB, FASN, CENPL, THRB, SLC2A3, CPXM1, DPT, FPGS, SIX1, SGK1, CHN2, SUCLG2, SLC29A1, RBM43, C1orf115, SCFD2, LURAP1L, SMARCE1, TMEM132D, STXBP3, STK40, GPC3, PLEKHA4, TMEM119, TIMELESS, BMPER, PTPN3, DES, FZD4, NID2, TTC38, IGFBP6, GRB14, CYB5A, KIFC3, SPRED3, SMG1, CA8, SERPINF2, STXBP2, ST8SIA4, PROCA1, TBX3, XPNPEP2, LGALS1, PDE3B, EHHADH, S1PR5, SLC38A3, CDC42EP5, SLC9A9, OLFM1, ZSCAN16, PDE4A, SCG3, VIM, EFCAB6, PRR11, CIDEB, WLS, VMP1, CFAP298-TCP10L, DPEP1, CITED2, SLC27A3, FAM234A, ADAM15, ADGRD1, RELT, AJUBA, JPH3, PROM1, ST3GAL5, GAL3ST4, ZDHHC13, SPAST, HSD17B14, FYN, ELAC2, PLSCR4, RHBDL1, CRABP2, KIFAP3, C11orf65, ADGRA3, SIDT2, FUCA2, TRPV2, C19orf84, FERMT2, MTHFR, HIF3A, GUF1, RHOJ, ARID3A, COL16A1, ZNF16, CHPF, OPTN, POLE2, ZNF451, CCN2, ASPH, LRR1, PLK3, EVI2B, RIC1, PNPLA1, CD36, ACSM3, CLSTN2, CCDC3, ATP2B1, MYL6B, CACNB3, GAREM1, SMPD1, IDH3A, OPHN1, ARNT2, CASQ1, HSD3B1, NECAB2, RHOBTB2, KIF20A, SMPD3, TENT5B, GPM6B, LTBP2, ANKRD1, AIF1L, MPO, SLC8B1, CAMKK1, TCN2, NUF2, CD247, SPNS3, PPP2R1B, FMO3, PUS1, FLNC, ADAMTS4, COL28A1, APMAP, DIS3L, TBXA2R, RAB22A, SAP25, HACD2, PLIN1, RSAD1, TSPAN14, SMIM3, KCTD8, DEF6, AREG, CENPA, SMYD2, IFI30, NPL, KSR1, SNX6, LPL, ABTB2, LTB4R2, FERMT3, EFHD1, IL18, ARAP3, HOGA1, SORBS2, ATP2B3, DEPTOR, THBS2, TMTC2, RAD51, PSAP, SEMA3D, ACSL1, BTBD19, FLRT3, RXRG, PLEKHH1, GRHL1, BPGM, MYL4, PAQR3, KIRREL3, EXOC1L, SMAGP, TRAF3IP3, NIPSNAP1, STEAP2, TSHZ2, SH3TC1, S100A14, FMN1, PRX, TMEM35A, ANKRD6, CPPED1, SERPINB1, CALHM5, CHI3L1, BTC, TSPAN12, EPB41L3, DKK1, GAS6, RGS3, INTS7, FABP4, NDRG2, STAMBPL1, RCSD1, TRA2B, TMEM44, SCP2, MARCHF9, DONSON, HDAC11, TEAD4, DTNBP1, LRRN4CL, TNNI2, PDE4D, RNASEH1, MAPKAPK3, RELB, RETREG1, PLAC8, GALNT16, CCL2, C1QTNF2, ACP7, OMD, PIK3R1, FGF18, SLITRK4, CLSPN, PKN3, SAR1B, CCDC159, HOXC6, BUB1, MORN4, HDAC9, PRSS23, NDFIP1, NCLN, ALG8, CFB, PLAUR, LACTB, ASPHD2, TIMP2, LRCH4, NEDD9, FAIM, CNGA3, MTSS1, DPYD, BHLHE40, PLEKHF1, TDRD3, ABCB5, FAM107A, SNUPN, AGAP1, FAM53B, CDH2, ZMIZ2, DGAT2, ATOH8, CPXM2, AK1, NBAS, TRIP6, TRARG1, MYC, DCN, CITED1, UBE2Q2, TCIM, SLC17A9, EPSTI1, DNM1, SARM1, ZBTB7C, KLHL25, PEX11B, LTBP4, PLAAT3, SLC10A6, MYBPC2, UBE2L6, TMEM121, CLSTN3, TUBB2B, PLEKHA6, FEZ1, HERC2, DAPK3, LASP1, MFAP2, STAG1, SLITRK2, SLC30A6, C12orf75, QKI, PNPLA2, CD34, MTRES1, SLC1A5, AVPR1A, PALM3, DUSP4, ACACA, ATL1, SLC16A9, KAZALD1, SAMD14, MIGA2, HARS2, SCRN1, B3GNT9, PTER, COL8A2, RTN2, LGMN, RGS4, PAPPA2, ABCG1, SORL1, CPQ, MAPK11, THSD1, SLC41A3, TMEM100, ABI2, DDX51, GADD45G, ADAMTS14, UCP1, RUFY3, ANXA13, SMOC2, PLD2, TG, CCL19, DSTYK, RPH3AL, MLKL, PDLIM4, AAAS, NHERF2, SLC7A8, CYB5B, NAP1L4, IFT57, CFAP100, DDAH2, HSPB6, VPS37D, ETV1, LTBP1, ADH4, SPATA20, OSR1, RAB3IL1, DLGAP5, SCG5, CARMIL1, SIGIRR, RIMS3, SRP72, PLS3, ATP2A3, STAC, TMEM132C, MOGAT1, NHSL2, SOX12, CDH13, MARCHF11, GTF2H3, PCSK7, GPRC5A, LTBP3, DBP, ETFBKMT, NOLC1, SPSB1, PLCXD2, SLC27A4, B3GNT2, FOXP1, SMTN, MFAP4, CACNA1C, ZFP36, CTSZ, NUAK1, CTSV, UBAP1, REM1, EXOC3L1, RSPH9, PFAS, TGFBI, RECQL5, ACP5, PRSS35, NRXN1, TMCC1, IL34, COL4A2, CA13, LIMS2, LRP1B, C2, SNCAIP, B4GALT4, FOXS1, ESM1, AFF2, DACT1, SHANK1, RAVER2, ASMT, C3, YWHAH, CD248, VOPP1, DOCK3, MAP3K4, IRX3, CTSK, RUBCNL, MCM4, TPM1, FAP, LMNA, CTC1, SORBS1, SESN1, XPO4, LPAR4, SSR1, ESYT1, ABCA4, PCSK5, PPP1R26, CLDND2, STEAP1, FAM133A, THSD7B, NR5A2, BLTP1, KLF9, PLEK, PEMT, RTN3, HNMT, PTX3, TNFSF12, HSPB7, PMP22, INHBA, LYPD5, SMARCA1, CAST, POR, SEMA3C, CD274, TOP2A, ARHGAP33, KLF2, FKBP5, GPD1, ZNF219, TMEM120B, PTGIS, REXO5, ZFYVE26, MCUB, FGL2, TTC36, PGM5, APBB1, POSTN, PI15, MFAP3L, WNT16, MYBL2, SYBU, TNNT1, NQO1, RALGAPA1, HADHB, PTPRE, PTN, VEGFC, DEUP1, KIF2C, TNFSF13, FNDC5, MICALL2, MRGPRF, SUMF1, PFKFB4, PLXNA4, SCD, HNRNPA2B1, OXT, NT5DC3, ACSM1, CDCA2, FBXO2, SHF, PAX8, CACNA2D1, IPO9, CAPG, HACD4, WNT2, NXF1, SNX9, CCNA2, CDC16, GPR150, HTRA3, SLC25A16, AUNIP, NKD1, RILPL1, TXLNG, ACKR3, PIGW, ATP12A, ALOX12, CLIC1, RAD54L, FOXO4, IKZF2, ITGA3, PODNL1, PPP1R3B, MICAL1, CLXN, SPTB, TNFAIP2, CCN5, CFAP91, FGD1, GLB1L, TOM1L1, NPR3, CLVS2, RPS6KA5, FBXO21, ARHGEF10L, SLC26A8, PDE6A, PER1, NRIP3, DYNC2LI1, DENND2A, UNC93B1, TP53I3, RAB7B, MYO1C, FJX1, PARPBP, MBNL3, CKAP2, EML1, CEP128, DECR2, ACSL5, ADIPOQ, VEGFD, OSGIN1, PAK1, IGF2, SLC6A4, PCBP4, SPTBN2, KLC4, HIPK4, MAOA, GAB3, NPVF, SRSF2, MTHFD1L, FMOD, NEK2, MAGED2, RBM38, BACE2, ARL4C, ZNF48, PPM1N, COLEC12, CPT1A, RTL5, TMEM135, SAMD13, ATL2, WFDC1, TEX9, RNF157, DBNDD1, IGDCC4, CDK2, ZWILCH, MAFB, TRMT9B, NACC2, NYAP1, LYSMD2, PDK4, ZMYM3, SYNC, CYS1, COL9A2, LHFPL3, PLPP2, PPP2R2B, UCP2, MYRIP, CHAF1A, SLC2A4, GLRA3, HSPA12B, PPARG, NEXN, CASP8, WFS1, FGD4, CTF1, C1QTNF1, CDC45, INAVA, P3H2, MAP3K8, DMRT2, BCL2L11, PDGFRL, SPP1, KANK1, RBP1, THRSP, ZWINT, MRS2, CES2, CPM, PVR, NCAPH, FBLIM1, DOC2B, CCND1, ACSS2, ELOVL3, CTHRC1, GPC1, SGCB, LIPE, AQP3, NDC80, H1-6, NMI, PKIG, C8orf34, PDE6B, SUPT3H, GLTP, SGSH, ANKRD29, TMEFF2, PVALB, TBC1D19, CD68, STAP2, FHIP1A, CMTM3, SMARCD2

Column: PHY2-12-e70143-s016.xlsx-common-Unnamed_5
Genes (281): OSR1, SMAD1, MTSS1, NES, FURIN, PTN, ACSL5, CALML4, FEZ1, EPB41L3, MARCHF11, DENND2A, LRRFIP1, IGFBP6, GPM6A, PPP2R2B, RADIL, MCAM, RASGEF1B, RIMS3, FLRT3, SPRY4, MMP15, GPAT3, NRIP3, PCSK7, GPNMB, SMOC1, FGFRL1, IRX3, GAS7, RXRG, SCP2, CA13, SLC9B2, IGFBP3, ADCY5, TENT5B, H1-6, LACTB, RARG, RTN4RL1, XPNPEP2, CFAP100, CACNB1, LHFPL6, WFS1, SLITRK2, PRSS35, SLC3A1, DRC10, AMZ1, KLB, SLC43A2, CRISPLD2, ABCD2, CTSZ, PRX, APBB1IP, ATP12A, C2, SLC9A9, ARMC12, PAK1, HDAC9, GLB1L, MTMR11, TCN2, CLEC11A, CDH13, MLXIP, STAC, DCBLD1, FAP, ANK2, FMOD, NID2, ACSM3, HNMT, SHF, BDH1, CCND3, LTA4H, SPTBN2, C1R, PLPP3, HS6ST1, CCDC192, CARD10, SV2C, S1PR5, KLHL25, CD36, ABCG1, ADAMTS4, USH1C, FNDC4, SLC27A6, TLE4, SORL1, LMO7, CFB, RGS2, COL21A1, TBCE, IL16, NHERF2, DDAH2, PI15, SFRP1, MRGPRF, CEBPA, ENPEP, COLEC12, DUSP4, MYC, AREG, VLDLR, FUCA2, SEMA3C, APCDD1, ACER3, CROCC2, CNGA3, ITIH5, SMIM3, FOXO4, PDE7B, NET1, NR5A2, PER1, NIPAL2, JAKMIP3, TXNRD1, TCEA3, SPATA18, SORBS2, CAVIN2, TSHZ2, ELOVL6, NMI, DNM1, FZD4, PLIN4, STEAP2, SSC5D, LIPE, FKBP5, MRAS, TPM2, PLD2, SBNO2, CCL19, CASP8, RCOR2, SFMBT2, DOC2B, KIAA1614, DENND2B, LRP1B, TSPAN12, PPP1R1A, THRSP, ARRDC5, HTRA3, IGF2, PIK3R1, DTNBP1, INTS7, JAM3, TEX9, SMPD3, RSPH9, SORBS3, PDE4D, NEXN, SCFD2, PDGFRL, SESN1, ID2, STK3, CNRIP1, RPH3AL, BMPER, RBM38, ATOH8, ACSM1, ACVRL1, SLC6A4, LTBP3, TCIM, BTBD19, SCUBE2, TM4SF1, PTX3, CAST, HSPB6, ALDH1A1, GASK1B, TMCC1, FEN1, TTC36, JPH2, PAQR3, SGCB, PLIN1, COL8A2, ESYT1, ABTB2, EPDR1, SCRN1, SNTA1, GLRA3, ARL4A, GADD45G, FABP4, PLS3, ACSS2, CD82, SFRP4, PLAU, PDK4, TMEM119, CTNNAL1, CTHRC1, ACSL1, CYP4F8, RTN3, PPP1R1B, CLVS2, TOM1L1, DCN, PDE3B, KIFC3, TRMT9B, OPTN, TBC1D19, OXT, GPC4, PRELP, CYS1, RHOJ, PDE1B, PAMR1, FBXO21, TIAM1, RABAC1, DGAT2, ST8SIA4, DEF6, ADIPOQ, JPH3, TNNI2, ADAMTS10, MBNL3, TTLL4, CPM, H1-5, DPT, MAOA, C3, NPR3, GLYAT, PROCA1, CA11, S100G, AK1, OTULINL, SAMD14, PPP1R26, AKAP12, SFRP2, POSTN, GREM1, CDC42BPG, GPM6B, SPRED3, EME1, ZBTB16, RGS3, CD248

Column: PHY2-12-e70143-s004.xlsx-Sheet1-Unnamed_2
Genes (171): OSR1, NR5A2, ABCD2, DENND2A, PAMR1, PLPP3, IGF2, RIMS3, PTX3, SNTA1, PDE7B, PLD2, SPATA18, DPT, APCDD1, GPM6B, FEZ1, PPP1R26, RADIL, MLXIP, IRX3, S1PR5, CARD10, SORBS2, FURIN, SCP2, MAOA, ITIH5, MRGPRF, MTSS1, MTMR11, JPH2, OTULINL, ADAMTS4, SLITRK2, C1R, SLC3A1, CYS1, MARCHF11, ADIPOQ, ST8SIA4, TMCC1, PLS3, SMPD3, GLB1L, PLIN4, CASP8, TBCE, PPP1R1A, SCFD2, PAK1, PROCA1, DOC2B, PI15, ADAMTS10, TENT5B, NRIP3, ARMC12, PAQR3, USH1C, RGS2, SLC6A4, NES, KLB, ATP12A, MCAM, DUSP4, DEF6, OPTN, SFRP1, TSHZ2, LTBP3, CCDC192, PTN, PDE3B, CD248, SCRN1, LACTB, ENPEP, TCN2, C2, CCL19, FZD4, PDK4, CRISPLD2, TOM1L1, CAST, TMEM119, ALDH1A1, CLVS2, CPM, RARG, CA13, CNGA3, FBXO21, LRP1B, ACSL5, FNDC4, CEBPA, HSPB6, JAM3, BTBD19, EPDR1, TCEA3, RTN4RL1, AK1, FKBP5, PRX, DDAH2, CTHRC1, CD36, CFAP100, PRSS35, FOXO4, GREM1, ZBTB16, NID2, FMOD, PER1, CNRIP1, FUCA2, GPC4, SFRP2, MBNL3, NPR3, PPP1R1B, SMIM3, IGFBP6, HNMT, COL8A2, HS6ST1, SHF, CDH13, EPB41L3, ACSL1, PIK3R1, NEXN, GLRA3, COL21A1, TRMT9B, STAC, GPNMB, SMOC1, PDGFRL, SORL1, ATOH8, SPTBN2, OXT, CLEC11A, FEN1, ELOVL6, CFB, EME1, TBC1D19, RCOR2, NMI, FGFRL1, ADCY5, RHOJ, ESYT1, FLRT3, JPH3, RSPH9, XPNPEP2, ABCG1, DRC10, SEMA3C, ACVRL1, RPH3AL, PLAU, POSTN

Column: PHY2-12-e70143-s007.xlsx-common_in_all_except_mfgr_mfgrd-Unnamed_5
Genes (52): CTNNAL1, CTSZ, C3, GADD45G, MYC, TSPAN12, KIFC3, AMZ1, AREG, HDAC9, KLHL25, ACSM3, SLC27A6, COLEC12, SGCB, TEX9, IL16, THRSP, PDE1B, ABTB2, FABP4, GPAT3, RXRG, SAMD14, TCIM, RGS3, DTNBP1, WFS1, DGAT2, PLIN1, SPRED3, ACER3, SLC9A9, INTS7, NIPAL2, HTRA3, ACSS2, RBM38, FAP, LRRFIP1, PCSK7, DCN, LIPE, RTN3, XPNPEP2, H1-6, ACSM1, CAVIN2, PPP2R2B, GLYAT, TTC36, NHERF2

Column: PHY2-12-e70143-s003.xlsx-Supplemental_Table_S15-Unnamed_1
Genes (151): GPRC5B, FAT1, CXXC4, OR51V1, CRACD, TNKS, OR6Y1, RGS6, DDX18, KIAA1217, PRKCH, TOM1L1, TCF4, ADCY9, RABEP2, GIPR, DRC4, ZNF608, HNF4G, ATP2A1, PNPLA3, PPA2, EXOC4, ARG1, PAX5, SLC8A1, ALPK1, GNAT2, ZNF248, HOXB3, TFAP2B, TTC39B, NEGR1, MAF, CADM2, PKHD1, METTL15, NALF1, TBCE, RAMP3, CEP162, POC5, ZZZ3, WWOX, ANO3, NUP98, SOX6, NRXN3, OTUD7B, CXCR5, MDFIC, KHDRBS2, CACUL1, LEMD2, CLPB, CCR3, SCNN1A, HERPUD1, INO80D, OTUD1, PTBP2, MLN, FXN, P2RY1, ERI1, TTC28, TOX2, DGKG, BDNF, NAT1, KCNQ1, LPL, ZC3H11B, RBFOX1, PTPRG, VIPR1, NCAM2, CRISPLD2, SEC16B, RFTN1, CETP, CCDC77, KLRB1, TMEM18, SERINC5, RARB, CMYA5, FARS2, TNNI3K, APOA5, FAIM2, LHFPL3, TRIM66, MMP26, LINGO2, BMPER, FPGT-TNNI3K, HS6ST3, MACROD2, CMKLR2, STAC, SLC10A2, TRAM1L1, CAMK1G, NRG1, LEPR, FBN2, PACS1, COL22A1, RTP4, PRAG1, QKI, MRPS22, KCNK9, SH2B1, NPC1, DGKD, TECRL, PALD1, INHBB, CABP5, PRDM16, CCDC179, BCDIN3D, CWC22, SULT1A1, ZDBF2, STMND1, PCDH9, DNAJC27, SUGP1, NINJ1, HOXB5, ADCY3, LRRFIP1, KCNMA1, EML6, FHIT, PFKFB3, NYAP2, ITPR3, SDCCAG8, GPR139, MAP2K5, RPTOR, GLRA3, OR10R2, CARD11, MC4R, FTO, KLHL32
